Paper: PMC2800846
Gene lists read by software from the paper's tables and supplementary files (Rummagene). Names were converted to human gene symbols, whatever the organism studied; row order is not kept.

Column: 1752-0509-3-110.nxml--Unnamed_0
Caption: in cytokinesis. This cell cycle gene expression database for 4774 genes was collected at 2**5**  The regulated actions for each TF in cytokinesis-related genesABF1FKH1FKH2MCM1NDD1PHD1STE12
Genes (5): MSC FOXG1 EGLN2 SRF FOXO1
